Paper: PMC10836680 (part 5 of 5)
Gene lists read by software from the paper's tables and supplementary files (Rummagene). Names were converted to human gene symbols, whatever the organism studied; row order is not kept.

Column: pone.0296511.s005.xlsx-BRCA_vs_Uterus-HugoSymbol
Genes (682): AAGAB ACE ACHE ACKR1 ACKR2 ACKR3 ADAM2 ADAM9 ADM2 ADRB1 ADRB3 ADRM1 AFP AGR3 AGRP AGTR1 AGTR2 AHR AIRE AKAP5 ALCAM ANPEP ANXA2 AP2B1 AP2S1 APH1A APOB APOBR APOE ARC ARRB1 ASTL ASXL2 ATAD2 B3GALT5 BANK1 BCAM BCAR3 BCL10 BECN2 BFAR BID BIRC3 BLK BMP10 BMP3 BMP5 BMX BRS3 BTK BTLA C1QBP C5AR2 CA6 CA9 CABP1 CALCA CALCB CALCR CALR CARD9 CASP8 CAV3 CBLN1 CCKBR CCL1 CCL13 CCL14 CCL15 CCL16 CCL19 CCL20 CCL23 CCL25 CCL28 CCL5 CCL8 CCR1 CCR10 CCR2 CCR3 CCR4 CCR5 CCR6 CCR7 CCR8 CCRL2 CD180 CD19 CD1A CD1B CD1C CD2 CD209 CD22 CD24 CD244 CD27 CD276 CD28 CD36 CD37 CD38 CD3D CD3E CD3G CD4 CD46 CD48 CD6 CD70 CD74 CD80 CD86 CD8A CD8B CDH3 CEACAM5 CEACAM6 CHMP5 CHST4 CLCN3 CLDN18 CLDN4 CLDN6 CLIC6 CMKLR2 CNIH2 CNIH3 CNIH4 CNOT1 CNOT6 CNOT9 CNPY3 CNR1 CNR2 COMP COPA COPB2 COPE COPG1 COPG2 COPZ1 CR1L CR2 CRHBP CRIPTO CRYM CSF1R CSF3R CSN2 CSPG4 CTLA4 CXCL5 CXCL6 CXCL9 CXCR3 CXCR4 CXCR6 DACT2 DAPK2 DAXX DCAF6 DCDC2 DCTN4 DCTN5 DDB1 DDR1 DEDD2 DLG1 DLG2 DLG4 DLK1 DLL1 DLL3 DRD4 ECE1 ECE2 EDA EDAR EDF1 EDN2 EDN3 EFNA1 EFNA2 EFNA3 EFNA4 EFNA5 EFR3A EFR3B ENAH ENPP3 ENPP4 ENY2 EPCAM EPGN EPHA5 EPHA7 EPHA8 EPHB2 EPHB3 EPS8 ERBB2 ERBB3 ERBB4 ERBIN ESPN EVL FABP4 FADD FAF1 FBLN5 FBN1 FCER2 FCHO1 FCRL1 FCRL2 FCRL3 FCRL4 FCRL5 FES FFAR2 FFAR3 FFAR4 FGF1 FGF10 FGF19 FGF2 FGF20 FGF21 FGF23 FGF3 FGF4 FGF5 FGF6 FGF7 FGFR3 FGFR4 FKBP3 FKBP4 FLNA FLRT3 FLT3 FOLH1 FOLR1 FOLR2 FPR1 FPR3 FRS2 FSHB FSHR FUT3 FXYD5 FZD1 FZD10 FZD6 FZD8 FZD9 GALR2 GAS6 GDF6 GHRHR GHSR GIP GIPR GLP1R GLP2R GLRA2 GLRA3 GLRB GNA13 GNA14 GNA15 GNAI3 GNAT3 GPC3 GPR12 GPR17 GPR18 GPR26 GPR31 GPR34 GPR35 GPR37 GPR39 GPR55 GPR6 GPR84 GPR87 GPX1 GRB2 GRHL2 GRIA1 GRIA4 GRID1 GRID2 GRIK1 GRIK2 GRIK3 GRIK4 GRIK5 GRIP1 GRIP2 GRK5 GRK6 GRM1 GRM4 GRM6 GRM7 GRM8 GRP GRPR GULP1 HAP1 HCAR1 HCAR2 HCAR3 HCK HCST HEBP1 HELZ2 HIP1 HMGB2 HMOX1 HRH3 HYOU1 IAPP ICAM1 ICAM3 IFIH1 IGF1R IGSF1 IHH IL17C IL1B IL21R IL23A IL2RA IL2RB IL2RG IL33 IL4 ILDR1 INSL5 IPO4 IPO7 IPO9 IRF1 IRF7 IRF9 IRS4 ITK ITPR2 ITPR3 IVD JAML KAT2A KCND2 KCNJ6 KCNK1 KCNK2 KCNQ1 KCNQ2 KCNQ3 KCNQ4 KCNT1 KCNT2 KCP KCTD8 KDR KISS1 KIT KLK14 KLRB1 KLRF2 KLRG2 LAIR1 LAMP1 LAMP2 LAMP3 LAT LCK LEP LGI1 LGR5 LGR6 LIFR LIMS2 LIN7C LINGO1 LIPI LMTK3 LPAR2 LPAR3 LPAR5 LRRC15 LRRK2 LY6E LY75 LY9 LYN LYNX1 LYPD1 LYPD3 LYPD6 MARCO MASP1 MC3R MC4R MC5R MCHR1 MCHR2 MED1 MED13 MED14 MERTK MET MIB2 MMRN1 MOAP1 MRAP2 MS4A1 MS4A7 MSLN MSMB MSRB3 MST1R MUC1 MUC16 MUC4 MUC5AC MYD88 MYH14 MYO6 NCAM1 NCOA2 NCOA4 NCOA6 NCOA7 NECTIN4 NENF NET1 NETO2 NEU1 NGF NLGN2 NLRC3 NLRP3 NLRP9 NMBR NMU NOTUM NPFF NPS NPSR1 NPTX1 NPW NPY NPY1R NPY2R NPY4R NPY5R NR0B1 NR0B2 NR2E3 NR2F6 NR4A1 NRBF2 NRG1 NRG3 NRIP1 NRIP2 NRP2 NSF NT5E NTRK1 NTRK2 NUCLEOLIN NXPH1 NXPH2 NXPH4 OLR1 OTOF OXER1 OXGR1 P2RX1 P2RX2 P2RX4 P2RY1 P2RY2 P2RY6 P2RY8 PAK4 PAK5 PAQR5 PAQR6 PAQR9 PDYN PEA15 PENK PER1 PEX19 PILRB PLAC1 PLCE1 PLIN3 PNOC PPID PRAME PRG4 PRLHR PRLR PROK1 PROK2 PROM1 PRR7 PSCA PTAFR PTH1R PTH2R PYY QRFPR RAB26 RAMP1 RAN RAPSN RARA RBAK REEP3 REEP4 REEP5 REEP6 RET RFFL RGS1 RGS2 RGS20 RHOA RHOC RHOD RIC3 RIGI RIPK2 RNF34 RNF43 ROBO1 ROBO2 ROBO3 ROR2 RSPO1 RSPO3 RSPO4 RTP1 RTP2 RTP3 RTP4 RXFP1 RXFP2 RYR1 RYR2 S1PR4 S1PR5 SAA1 SCRT2 SDC1 SFRP1 SFRP2 SGK3 SHB SHC2 SHH SKIL SLAMF6 SLAMF7 SLC34A2 SLC39A6 SLC44A4 SLIT1 SLIT2 SLITRK6 SMS SNF8 SNTB1 SNTG1 SNTG2 SNX2 SNX27 SNX4 SNX6 SRA1 SRR SSR1 SSR2 SSR3 SSR4 SSTR2 STAB1 STAB2 STAM2 STAT1 STEAP1 STIP1 STK4 STRN STYK1 SURF4 SYNE4 SYTL1 TAAR2 TAAR6 TAAR8 TAAR9 TACSTD2 TAF10 TAMALIN TBK1 TBL1Y TFRC TGFA TGFB2 TLR1 TLR2 TLR3 TLR5 TLR7 TLR8 TM4SF1 TMC8 TMED2 TMED9 TMEFF2 TNFRSF17 TNFSF8 TPBG TRAF2 TRAF4 TRAK1 TRH TRIP4 TRPC1 TRPC3 TRPC4 TSHB TUB UBE3A UCN3 UNC5A UNC5B UNC5C USH1C UTS2B VAMP7 VAMP8 VCAM1 VCP VDR VEGFA VEGFD VIP VIPR1 VIPR2 VPS4B VTA1 WASF3 WASHC1 WDR19 WHRN WIPF2 WIPI1 WNT16 WNT2 WNT2B WNT3 WNT3A WNT7B WNT8B XCL1 XCL2 XCR1 XIAP XK XPR1

Column: pone.0296511.s005.xlsx-BRCA_vs_Vagina-HugoSymbol
Genes (640): AAGAB ACE ACKR1 ADAM2 ADAM9 ADCY9 ADM2 ADRB1 ADRB2 ADRB3 AFP AGR3 AGTR1 AGTR2 AHR AIRE AKAP5 ALCAM ANPEP ANXA1 AP2B1 AP2S1 APH1A APOBR APOE ARRB1 ASTL ASXL2 ATAD1 ATAD2 BANK1 BCAM BCAR3 BECN2 BFAR BID BIRC3 BLK BMP10 BMP5 BMPR2 BRS3 BSG BTK BTLA C1QBP C5AR1 C5AR2 CA6 CA9 CABP1 CALCB CALCR CALR CASP8 CCKBR CCL1 CCL14 CCL15 CCL16 CCL19 CCL23 CCL25 CCL28 CCL5 CCL8 CCN5 CCR1 CCR10 CCR2 CCR3 CCR4 CCR5 CCR6 CCR7 CCR8 CCRL2 CD180 CD19 CD1A CD1B CD1C CD2 CD22 CD24 CD27 CD276 CD28 CD36 CD37 CD38 CD3D CD3E CD3G CD4 CD46 CD48 CD6 CD70 CD74 CD80 CD86 CD8A CD8B CDH3 CHMP3 CHST4 CLCN3 CLDN18 CLDN4 CLDN6 CLIC6 CMKLR2 CNIH2 CNIH3 CNIH4 CNOT6 CNOT9 CNPY3 CNR1 CNR2 CNTFR COMP COPA COPB2 COPE COPG1 COPG2 COPZ1 CR1L CR2 CREB3 CSF1R CSF3R CSN2 CTLA4 CXCL5 CXCL6 CXCL9 CXCR2 CXCR3 CXCR4 CXCR6 DACT2 DAPK1 DAXX DCAF6 DCDC2 DCTN4 DCTN5 DDB1 DDR1 DHX58 DLG2 DLG4 DLK1 DLL1 DLL3 DRD4 DRD5 ECE1 ECE2 EDA EDAR EDF1 EDN1 EDN2 EDN3 EDNRB EFNA1 EFNA4 EFR3A EFR3B ENAH ENPP3 ENPP4 ENY2 EPCAM EPGN EPHA1 EPHA2 EPHA3 EPHA5 EPHA7 EPHA8 EPHB2 ERBB2 ERBB3 ERBB4 ERBIN EVL EYA4 F3 FABP4 FADD FAF1 FAP FBN1 FCAR FCER2 FCHO1 FCRL1 FCRL2 FCRL3 FCRL4 FCRL5 FFAR2 FFAR3 FFAR4 FGF1 FGF19 FGF21 FGF23 FGF3 FGF4 FGF5 FGF6 FGF7 FGF9 FGFR3 FGFR4 FKBP3 FKBP4 FLNA FLRT3 FLT3 FOLH1 FOLR1 FOLR2 FPR1 FPR3 FRS2 FSHB FSHR FUT3 FZD10 FZD2 FZD3 FZD6 FZD8 FZD9 GALP GALR1 GAS6 GDF2 GDF6 GHRHR GHSR GIP GLP1R GLP2R GLRA2 GLRA3 GLRB GNA12 GNA13 GNA15 GNAI3 GNAQ GNAT3 GNRHR GPC3 GPR12 GPR17 GPR18 GPR26 GPR3 GPR31 GPR34 GPR37 GPR39 GPR6 GPR63 GPR78 GPR84 GPR87 GPX1 GRB2 GRHL2 GRIA1 GRIA2 GRIA3 GRIA4 GRIK2 GRIK3 GRIK4 GRIK5 GRIP1 GRIP2 GRK6 GRM1 GRM4 GRM5 GRM8 GRP GRPR GULP1 HAP1 HCAR1 HCAR2 HCAR3 HCK HCST HEBP1 HELZ2 HGF HIP1 HMGB2 HRH3 HYOU1 IAPP ICAM1 ICAM3 IFIH1 IGF1R IGF2 IGSF1 IL17C IL1B IL1R2 IL21R IL23A IL2RA IL2RB IL2RG IL4 ILDR1 INSR IPO4 IPO5 IPO7 IPO9 IRF1 IRF7 IRF9 IRS4 ITGAV ITPR2 IVD JAG1 KAT2A KAT6A KCND2 KCNJ6 KCNK2 KCNQ1 KCNQ3 KCNT1 KCNT2 KCTD8 KISS1 KIT KLK14 KLRB1 KLRG1 KLRG2 LAIR1 LAMP1 LAMP2 LAMP3 LCK LEP LGI1 LGR5 LIMS1 LIMS2 LINGO1 LIPI LPAR1 LPAR2 LPAR5 LPAR6 LRRC15 LRRK2 LTK LY6E LY6H LY75 LY9 LYN LYNX1 LYPD1 LYPD3 LYPD6 MAL MARCO MASP1 MC3R MC4R MCHR1 MED1 MED13 MED14 MET MIB1 MIB2 MMRN1 MOAP1 MS4A1 MS4A7 MSLN MSMB MUC1 MUC16 MUC4 MUC5AC MUSK MYO6 NCAM1 NCOA2 NCOA4 NCOA5 NCOA6 NENF NETO2 NEU1 NEU2 NGF NLGN2 NLRC3 NLRP3 NMBR NMU NMUR2 NOTUM NPAS2 NPFF NPS NPSR1 NPTX1 NPTXR NPW NPY NPY1R NPY2R NPY4R NPY5R NR0B1 NR0B2 NR2F6 NR4A1 NRBF2 NRG3 NRIP1 NRP1 NRROS NSF NSG1 NT5E NTRK1 NUCLEOLIN NXPH1 NXPH2 NXPH4 OLR1 OTOF OXER1 OXGR1 P2RX1 P2RX4 P2RY1 P2RY2 P2RY6 P2RY8 PAK4 PAK5 PDGFC PDYN PEA15 PENK PER1 PEX19 PLA1A PLAC1 PLCG2 PLCL1 PNOC PNRC2 PODXL PPID PRAME PRG4 PRLHR PRLR PROK1 PROK2 PROM1 PRR7 PSCA PTAFR PTH1R PTH2R PTK7 PYY QRFPR RAB26 RAB7B RAN RAPSN RARA REEP3 REEP5 REEP6 RET RGP1 RGS20 RHOA RHOC RIC3 RIGI RIPK2 RNF34 RNF41 RNF43 ROBO2 ROBO3 RSPO1 RSPO2 RSPO4 RTP1 RTP2 RTP3 RTP4 RXFP1 RXRG RYR1 S1PR4 S1PR5 SAA1 SCRT2 SCTR SFRP2 SGK3 SHC3 SIN3A SKIL SLAMF6 SLAMF7 SLC34A2 SLC39A6 SLC3A2 SLC44A4 SLIT1 SLIT2 SLITRK6 SMS SNF8 SNTG1 SNTG2 SNX17 SNX2 SNX27 SNX4 SNX6 SOCS3 SRR SSR1 SSR2 SSR3 SSR4 SSTR2 STAB1 STAB2 STAM2 STAT1 STEAP1 STIP1 STK3 STK4 SURF4 SYNE4 SYT1 SYTL1 TAAR6 TAAR8 TAMALIN TBK1 TBL1Y TEC TFRC TGFA TGFB2 TLR1 TLR2 TLR4 TLR7 TLR8 TM4SF1 TMC1 TMED2 TMED9 TMEFF2 TMIE TNFRSF17 TNFRSF8 TNFSF8 TPBG TRAF2 TRAF4 TRH TRIO TRPC1 TRPC3 TRPC4 TRRAP TSHB TUB TXK UBE3A UCN2 UCN3 UFL1 UNC5A UNC5C USH1C UVRAG VAMP7 VAMP8 VASP VCAM1 VCP VDR VEGFD VIP VIPR2 VTA1 WDR35 WIPF2 WIPI1 WNT11 WNT16 WNT2 WNT2B WNT3 WNT3A XCL1 XCL2 XCR1 XIAP XPR1

Column: pone.0296511.s006.xlsx-Up_Genes_-_BRCA_vs_All_Normal-HugoSymbol
Genes (25): AGR3 CLDN6 CSN2 CXCL9 EFNA4 ERBB2 ERBB3 FKBP4 FPR3 FRS2 GNAT3 HCAR1 IGF1R KLK14 LRRC15 MYO6 NPY1R PRLR RET RIGI SFRP2 SGK3 SLC39A6 TRH UCN3

Column: pone.0296511.s007.xlsx-BRCA_Basal-Vs-BRCA_Her2-HugoSymbol
Genes (221): ADCY3 ADRB3 AFP AGR3 AIRE AKAP5 ALCAM ANPEP ANXA1 ARC BCAM BMP5 BMP6 CALCB CBLN1 CCKBR CCL20 CD1A CD209 CD70 CDH3 CEACAM5 CEACAM6 CHST4 CLDN18 CLDN6 CNTFR CR1L CRIPTO CRYM CSF1 CSPG4 CXCL2 CXCL3 CXCL5 DACT2 DAPK2 DLK1 DLL3 DOCK3 DRD1 DRD2 DRD3 EDAR EDN2 EDN3 EFNA5 EFNB3 ENPP3 EPHA4 EPHA7 EPHA8 EPHB1 EPHB3 ERBB2 ERBB4 EYA4 FABP4 FBLN5 FCAR FES FFAR2 FGF2 FGF21 FGF23 FGF6 FGF8 FGF9 FGFR2 FGFR4 FLRT3 FLT3 FOLR1 FUT3 FZD4 FZD7 FZD8 FZD9 GIPR GLP1R GLP2R GLRA2 GNA14 GNA15 GPR17 GPR32 GPR37 GPR55 GPR6 GPR63 GPR84 GPR87 GRID2 GRM4 GRM6 GRPR HAP1 HCAR1 ICAM1 IGSF1 IL1B IL1R2 IRS4 ITPR1 KCNA2 KCNJ6 KCNQ3 KCNQ4 KCNT2 KIT KLK14 L1CAM LAMP3 LEP LGR5 LGR6 LIN7A LMTK3 LRRC15 LRRK2 LY6E LY75 LYN MAML2 MARCO MASP1 MED1 MED24 MS4A3 MSLN MSMB MUC1 MUC16 NCAM1 NEU2 NGF NLRP9 NMB NMUR1 NOTUM NPY NPY1R NPY2R NPY4R NPY5R NRG2 NSG1 NTRK2 NXPH1 OTOF OXER1 OXGR1 P2RY2 PAK5 PAQR8 PAQR9 PLAC1 PLCG2 PRLR PROK2 PROM1 PROX1 PSCA PTH2R QRFPR RAB26 RAB7B RAPSN RARA RARB REEP1 REEP2 REEP5 REEP6 RET RGS2 RGS20 RIC3 RNF43 ROBO2 ROBO3 ROR1 RSPO2 RSPO3 RSPO4 RTP2 RTP3 RTP4 RYR1 S1PR3 S1PR5 SAA1 SCRT2 SFRP1 SGK2 SLC34A2 SLC44A4 SMO SNF8 SSTR2 SYT1 TAAR2 TGFA TINAG TLR1 TM4SF1 TMIE TSHB TUB UCN3 UNC5A VCAM1 VIPR1 WFS1 WIPF2 WNT11 WNT4 WNT5B WNT6 WNT7B XK

Column: pone.0296511.s007.xlsx-BRCA_Basal-Vs-BRCA_LumA-HugoSymbol
Genes (321): ACKR1 ACKR2 ADA ADCY9 ADM2 ADRB1 AFP AGR3 AGTR1 AKAP5 ALCAM AMHR2 ANXA1 APH1B APOA1 ARRB1 ASGR1 ATAD2 BCAM BECN2 BMP5 BMP6 C5AR2 CA9 CALCB CALCR CBLN1 CCKAR CCKBR CCL1 CCL13 CCL14 CCL15 CCL20 CCL5 CCL8 CCN5 CCR1 CCR6 CD1A CD38 CD70 CD80 CD8B CDH3 CDON CEACAM5 CEACAM6 CHST4 CIB2 CLDN6 CLIC6 CNIH2 CPEB3 CR1L CRIPTO CSPG4 CTLA4 CXCL3 CXCL5 CXCL6 CXCL9 CXCR1 CXCR6 DAPK1 DCDC2 DLL3 DOCK3 DRD1 DRD3 DRD5 ECE2 EDAR EDN2 EDN3 EFNA5 EGFR ENPP3 EPCAM EPGN EPHA2 EPHA7 EPHB1 EPHB2 EPHB3 EPOR ERBB3 ERBB4 EVL FCAR FCHO1 FCRL4 FCRL5 FFAR1 FFAR2 FGF10 FGF20 FGF21 FGF23 FGF8 FGF9 FLRT3 FLT3 FOLH1 FOLR1 FPR2 FRS2 FUT3 FXYD5 FZD7 FZD9 GALP GDF2 GHRHR GHRL GIP GIPR GLP1R GLP2R GLRA3 GLRB GNA14 GNAT3 GPC2 GPER1 GPM6A GPR12 GPR26 GPR3 GPR32 GPR37 GPR55 GPR6 GPR63 GPR84 GPR87 GREB1 GRIA1 GRIA2 GRIA3 GRIA4 GRIK1 GRIK3 GRIK4 GRM2 GRM4 GRM6 GRM7 GRP GRPR HAP1 HCAR1 HPSE ICAM1 IFIH1 IGF1R IGSF1 IL17C IL1R2 IL21R IL23A IL2RA IL2RG IL3 IL4 ITPR1 IVD KCNA2 KCND2 KCNJ6 KCNQ4 KCNT2 KIT KLK14 KLRD1 KLRF2 KLRG2 L1CAM LAMP3 LGI1 LGR5 LGR6 LIN7A LMTK3 LPAR3 LRRC15 LTK LY6E LYN LYNX1 LYPD6 MAGI2 MAL MAML2 MAML3 MARCO MCHR2 MET MOAP1 MRAP2 MS4A7 MSLN MSMB MUC1 MUC16 MUC4 NCAM1 NCK2 NCOA7 NETO2 NEU2 NGF NMB NMU NMUR2 NOTUM NPY1R NPY2R NPY4R NPY5R NR0B2 NR2E3 NR4A2 NRG2 NRIP1 NSG1 NXPH1 NXPH4 OPN5 OTOF OXER1 OXGR1 P2RY4 P2RY6 PALM PLAC1 PLCG2 PLCL1 PNOC PPARA PRAME PRLHR PRLR PROK2 PROM1 PROX1 PRR7 PSCA PTH2R PTK7 PVR PYY QRFPR RAB26 RAB7B RAMP1 RAMP2 RAMP3 RARA RARB REEP1 REEP5 REEP6 RET RGS2 RGS20 RIPK2 RNF43 ROBO2 ROR1 RSPO2 RSPO4 RTP3 RTP4 RXFP1 S1PR5 SCRT2 SFRP1 SFRP2 SGK3 SHC2 SHC3 SLAMF7 SLC34A2 SLC39A6 SLC44A4 SLIT1 SLITRK6 SMO SSTR2 SYT1 TAAR1 TAAR5 TFRC TGFA TINAG TLR1 TLR2 TLR8 TLR9 TM4SF1 TMC1 TMIE TNFRSF17 TPBG TRH TSHR TYRO3 UNC5A USH1C VCAM1 VEGFA VIPR1 VIPR2 WASF1 WDR19 WFS1 WNT5B WNT6 WNT9B XK

Column: pone.0296511.s007.xlsx-BRCA_Basal-Vs-BRCA_LumB-HugoSymbol
Genes (311): ACKR2 ACKR3 ADAM2 ADCY9 AFP AGR3 AGTR1 AKAP5 ALCAM AMHR2 ANXA1 AP2B1 APH1B APOA1 APOC3 ARRB1 ASGR1 ASTL BCAM BECN2 BIRC3 BLK BMP6 C5AR2 CA9 CALCB CALCR CBLN1 CCKBR CCL1 CCL13 CCL19 CCL20 CCL5 CCR9 CD19 CD1A CD1B CD244 CD38 CD46 CD6 CD70 CD79B CD8B CDH3 CEACAM5 CEACAM6 CHST4 CIB2 CLDN6 CLIC6 CNR2 CR1L CR2 CSPG4 CTLA4 CXCL2 CXCL3 CXCL5 CXCL6 CXCR1 DACT2 DAPK1 DLL3 DOCK3 DRD3 DRD5 EDAR EDN1 EDN2 EDN3 EFNA4 EFNA5 EFNB1 EGFR ENPP3 EPGN EPHA2 EPHA3 EPHA7 EPHA8 EPHB1 EPHB2 EPHB3 EPOR ERBB2 ERBB3 ERBB4 EVL FBLN5 FCAR FCRL2 FCRL5 FES FFAR1 FFAR2 FGF10 FGF21 FGF8 FGF9 FGFR1 FGFR3 FGFR4 FLNA FLRT3 FLT3 FOLH1 FOLR1 FPR2 FRS2 FUT3 FXYD5 FZD10 FZD7 FZD9 GHRHR GHRL GIP GIPR GLP1R GLP2R GLRA2 GLRA3 GLRB GNA14 GNA15 GPC2 GPC3 GPER1 GPR12 GPR17 GPR18 GPR26 GPR3 GPR55 GPR63 GPR84 GPR87 GREB1 GRIA1 GRIA2 GRIK3 GRIK4 GRM3 GRM4 GRM6 GRP GRPR HCAR1 HEBP1 HRG ICAM1 IGF1R IL1R2 IL23A IL2RA IL2RG IL3 INSL3 ITPR1 IVD KCNA1 KCNA2 KCND2 KCNQ4 KCNT2 KIT KLRF2 KLRG2 L1CAM LAMP3 LCK LGI1 LGR5 LGR6 LIN7A LMTK3 LPAR3 LY6E LY75 LYN LYNX1 LYPD6 MAGI2 MAL MAML2 MAML3 MARCO MASP1 MCHR1 MET MOAP1 MRAP2 MS4A3 MS4A7 MSLN MSMB MUC1 MUC16 MUC4 MUSK NCAM1 NCK2 NCOA7 NECTIN4 NEU2 NGF NMB NMU NOTUM NPAS2 NPY NPY1R NPY4R NR0B2 NR2E3 NR4A2 NRG2 NRIP1 NSG1 NXPH1 NXPH4 OPN5 OXER1 OXGR1 P2RX1 P2RY4 PALM PAQR8 PLAC1 PLCG2 PLCL1 PNOC PPARA PRLR PROK2 PROM1 PROX1 PSCA PTH2R PTK7 PVR PYY QRFPR RAB26 RAB7B RAMP1 RAMP3 RAPSN RARA RARB REEP1 REEP5 REEP6 RET RGS2 RGS20 RNF43 ROBO2 ROBO3 ROR1 RSPO2 RSPO4 RTP3 RTP4 RYR1 RYR2 S1PR3 S1PR4 S1PR5 SAA1 SFRP1 SGK3 SLC34A2 SLC39A6 SLC44A4 SLIT1 SLITRK6 SMO SNTB1 SSTR2 SYT1 TAAR5 TGFA TINAG TLR1 TLR2 TLR9 TM4SF1 TMC1 TMIE TNFRSF17 TNFRSF8 TPBG TRH TSHR UCN2 UNC5A UNC5C UTS2B VCAM1 VIPR1 WDR19 WFS1 WIPF2 WNT11 WNT3 WNT3A WNT5B WNT6

Column: pone.0296511.s007.xlsx-BRCA_Basal-Vs-BRCA_Normal-HugoSymbol
Genes (204): ACKR1 ADM2 ADRB2 AFP AGR3 AGTR1 ALCAM APOC3 ATAD2 BCAM BECN2 BMX C5AR2 CA9 CALCB CALCR CBLN1 CCKAR CCKBR CCL1 CCL13 CCL14 CCL15 CCL16 CCL20 CCL21 CCL23 CCL8 CCN1 CD1C CD24 CD38 CD70 CHST4 CLDN6 CNIH2 COPA CR1L CRIPTO CSPG4 CXCL2 CXCL5 DAPK1 DHH DLG2 DLL1 DLL3 DOCK3 ECE2 EDNRB EFNA1 EFNA4 EFNA5 EFR3B EPCAM EPHA7 EPHA8 EPHB3 ERBB4 F3 FFAR2 FGF1 FGF10 FGF21 FGF9 FOLH1 FPR2 FZD6 FZD9 GALP GALR3 GAS6 GHSR GIPR GLRA2 GLRA3 GNA14 GPC2 GPR32 GPR37 GPR63 GPR78 GPR84 GREB1 GRIA1 GRIA4 GRIK1 GRIK2 GRIK3 GRIK4 GRIK5 GRM5 GRM6 GRM7 GRM8 GRP GRPR HCAR1 HGF HMGB2 HRG HRH3 IFIH1 IL17C IL23A IL2RA IL33 IL3RA IL4 IRS4 ITPR1 KCNA2 KCNJ6 KCNQ3 KCNQ4 KLK14 KLRG2 L1CAM LAMP3 LGR5 LIN7A LMTK3 LPAR6 LY6E LYPD6 MAML3 MARCO MCHR2 MMRN1 MS4A7 MSLN MSMB MUC16 NCAM1 NECTIN4 NET1 NMB NMU NOTUM NPTX1 NPY2R NPY4R NR2E3 NR4A1 NR5A2 NTRK2 OTOF OXGR1 PAK5 PAQR6 PAQR9 PER1 PLCG2 PRAME PREX2 PROK2 PROM1 PRR7 PTH2R PVR PYY QRFPR RAMP3 RAPSN RARA REEP1 REEP6 RET RGS20 RIPK2 RSPO2 RSPO4 RTP3 RTP4 RXFP1 RYR1 RYR2 S1PR1 SCRT2 SFRP2 SHC2 SLC39A6 SLC44A4 SLIT2 SMO STAB2 TAAR1 TAAR2 TAAR6 TAMALIN TARM1 TEK TFRC TINAG TMC1 TSHR UCN3 VEGFD VIPR1 WNT11 WNT6 WNT8A WNT9B XK

Column: pone.0296511.s007.xlsx-BRCA_Her2-Vs-BRCA_LumA-HugoSymbol
Genes (182): ACKR1 ACKR2 ADCY9 ADM2 ADRB1 ADRB3 AGR3 AGTR1 AGTR2 ANO2 ANPEP APH1B APOA1 APOB ARC ASTL BMP5 BMX C5AR2 CA9 CCKAR CCL14 CCL15 CCL16 CCL25 CCL8 CCR2 CCR6 CCR8 CD1A CD24 CD36 CD38 CDH3 CDON CEACAM5 CEACAM6 CLDN6 CLIC6 CNIH2 CNR1 CRHBP CRYM CTLA4 CXCL9 CXCR6 DAPK1 DCDC2 DLK1 ECE2 EDN3 EFNA2 EFNA3 ENPP3 EPGN EPHA6 EPHA8 ERBB2 ERBB4 EVL EYA4 FABP4 FCRL4 FCRL5 FFAR1 FGF10 FGF19 FGF2 FGF20 FGF3 FGF9 FGFR4 FOLH1 FOLR1 FPR2 FSHR FUT3 GALR2 GIPR GLRA3 GLRB GPC2 GPER1 GPR12 GPR17 GPR26 GREB1 GRIA1 GRIA2 GRIA3 GRIK1 GRIK3 GRIK4 GRM3 GRM4 GRP GRPR IGF1R IGF2 IGSF1 IL2RA INSL5 KCNQ3 KCNT1 KLRF1 KLRF2 KLRG2 L1CAM LAMP3 LEP LEPR LGR6 LPAR3 LYPD6 MAGI2 MASP1 MC5R MCHR2 MED1 MED24 MMRN1 MRAP2 MS4A7 MSMB NCAM1 NCOA7 NETO2 NMU NMUR1 NPY1R NPY2R NPY5R NR2E3 NR4A1 NTRK2 NXPH1 NXPH4 OXER1 P2RY4 P2RY6 PAK5 PER1 PLCL1 PNOC PPARG PRLHR PROM1 PTH2R PYY RAMP1 RAMP2 RAMP3 REEP2 RGS20 RIC3 ROBO2 RSPO2 RTP2 SAA1 SDC1 SGK2 SGK3 SHH SLAMF7 SLC39A6 SLIT1 SLITRK6 SNF8 SYT1 TAAR8 TFRC TMC1 TMEFF2 TNFRSF17 VEGFD VIPR2 WDR19 WIPF2 WNT3 WNT4 WNT6 WNT8A

Column: pone.0296511.s007.xlsx-BRCA_Her2-Vs-BRCA_LumB-HugoSymbol
Genes (130): ACKR2 ACKR3 ADCY2 ADCY9 AGR3 AGTR1 AMHR2 ANPEP APOA1 APOB APOC3 ARC ASTL B3GALT5 C5AR2 CA9 CCL14 CCL15 CCL19 CCR2 CD19 CD1B CD36 CD79B CDH3 CDON CEACAM6 CLIC6 CNR2 CRYM CXCL9 DCDC2 DLK1 EFNA3 ENPP3 EPGN EPHA3 EPHA6 ERBB2 ERBB4 EVL EYA4 FABP4 FCRL2 FCRL5 FFAR1 FGF10 FGF19 FGF2 FGF6 FGFR1 FGFR3 FGFR4 FKBP5 FRS2 FUT3 GLRA3 GLRB GPC2 GPER1 GPR12 GPR26 GREB1 GRIA1 GRIA2 GRIK3 GRIK4 GRM3 GRM4 GRPR HEBP1 HRG HRH1 IGF1R INSL3 KCND2 LAMP3 LEP LPAR3 LYPD6 MAGI2 MAL MED1 MED24 MMRN1 MRAP2 MSMB NCOA7 NMU NMUR1 NPAS2 NPSR1 NPW NPY1R NPY2R NPY5R NR2E3 NTRK2 NXPH4 OXER1 P2RX1 PAQR5 PNOC PROM1 PTH2R PYY RAMP1 RAMP3 REEP2 RIC3 ROBO2 S1PR4 SDC1 SGK2 SGK3 SLC39A6 SLIT1 SLITRK6 SYT1 TMC1 TNFRSF17 TPBG TRH UNC5C VEGFD WDR19 WNT3 WNT4 WNT6 XK

Column: pone.0296511.s007.xlsx-BRCA_Her2-Vs-BRCA_Normal-HugoSymbol
Genes (200): ACKR1 ADM2 ADRB3 AGTR1 AGTR2 AIRE AKAP5 ANPEP ANXA1 APOB ARC ASTL ATAD2 BECN2 BMP5 BMP6 BMX C5AR2 CA9 CCL14 CCL15 CCL16 CCL19 CCL21 CCL23 CCL28 CCN1 CCR8 CD1C CD209 CD24 CD36 CEACAM5 CEACAM6 CGB3 CNIH2 CRHBP CRYM CSF1 CXCL2 CXCL3 CXCL5 DACT2 DCDC2 DHH DLK1 DLL1 DRD2 EDAR EDN3 EDNRB EFNA3 EFNB3 EFR3B ENAH EPCAM EPGN EPHB1 ERBB2 F3 FABP4 FFAR2 FGF1 FGF10 FGF2 FGF20 FGF7 FGF9 FGFR4 FUT3 FZD7 GALR3 GAS6 GHSR GLP1R GLRA3 GNA14 GNA15 GPC2 GPR17 GPR32 GPR39 GPR55 GPR6 GREB1 GRIA1 GRIA4 GRID1 GRIK1 GRIK2 GRIK3 GRIK5 GRIP1 GRM6 GRM8 GRPR HAP1 HGF HRG HRH3 IGF1R IGSF1 IL17C IL33 KCNA1 KCNJ6 KCNK1 KCNT1 KCNT2 KIT KLRG2 KNG1 LEP LEPR LGR6 LIFR LIMS2 LRRC15 LY75 LYPD6 MAML2 MASP1 MC3R MC5R MED1 MED24 MMRN1 MST1R MUC1 NCAM1 NLRP3 NMU NMUR1 NPY1R NPY2R NPY4R NPY5R NR2E3 NR4A1 NRG1 NRG2 NRIP2 NSF NSG1 NTRK2 NXPH1 NXPH4 PAK5 PATE4 PER1 PLAC1 PPARG PRAME PREX2 PRLR PROK2 PTH1R QRFPR RAB26 RAB7B RAMP1 RAMP2 RAMP3 RARB REEP1 RELN RET RGS2 RIC3 RNF43 ROBO3 ROR1 RSPO3 RTP3 S1PR1 SAA1 SDC1 SFRP1 SGK2 SGK3 SHH SLC44A4 SLIT2 SNF8 SOCS3 STAB2 STIP1 TAMALIN TARM1 TFRC TMEFF2 TRAF4 TSHB UNC5A VEGFD WIPF2 WNT4 WNT5B WNT8A WNT9B

Column: pone.0296511.s007.xlsx-BRCA_LumA-Vs-BRCA_LumB-HugoSymbol
Genes (37): ACKR1 AGTR2 ATAD2 CCKAR CCL19 CCL8 CCR6 CD1A CD1C CNIH2 CXCL6 DLL3 EDAR EDN3 EPHA6 FGF20 FGF21 GRIK1 HRG HRH3 IGF2 KCNA1 MC5R MCHR2 NMU NTRK2 NXPH4 PENK PRAME RSPO4 SLIT1 USH1C VIPR2 WNT11 WNT7A WNT8A XK

Column: pone.0296511.s007.xlsx-BRCA_LumA-Vs-BRCA_Normal-HugoSymbol
Genes (160): ACKR1 ACKR2 AGR3 AGTR1 AKAP5 ANXA1 APOA1 APOC3 ASGR1 BECN2 BMP3 C5AR2 CCL21 CCL23 CCL28 CCN1 CD1B CD1C CD244 CDH3 CEACAM5 CEACAM6 CLIC6 CMKLR2 CR1 CTLA4 CXCL2 CXCL3 CXCL5 CXCL6 DACT2 DRD2 DRD5 EDAR EDN1 EDN3 EGFR EPGN EPHA2 EPHA3 EPHA8 EPHB1 ERBB3 ERBB4 EVL F3 FFAR2 FGF10 FGR FLT3 FOLH1 FOLR1 FUT3 FZD7 GALP GHSR GLP1R GLRA1 GLRA3 GLRB GNAT3 GPER1 GPM6A GPR12 GPR26 GPR3 GPR32 GPR55 GPR6 GPR87 GREB1 GRIA1 GRIA2 GRIA4 GRM4 GRM8 GRPR HAP1 HRG IGF1R IL33 ILDR1 INSL3 JAK3 JAML KCNA1 KCND2 KCNJ6 KCNQ4 KIT KNG1 LAMP3 LEP LGR6 LIN7A LINGO1 LIPI LRRC15 LY75 MAGI2 MAML2 MC3R MET MRAP2 MSMB MUC1 NCOA7 NPY1R NPY4R NPY5R NRG1 NRG2 NSG1 OXER1 OXGR1 P2RY4 P2RY6 PAK5 PATE4 PLAC1 PRAME PRLR PROK2 PROM1 PROX1 PYY QRFPR RAB26 RAB7B RAMP1 RARB REEP1 RELN RET RGS2 ROBO2 ROR1 RTP3 SFRP1 SLC34A2 SLC39A6 SLC44A4 SLIT1 SLITRK6 SSTR2 STAB2 SYT1 TAAR2 TARM1 TGFA TLR2 TMEFF2 TNFRSF8 UNC5A USH1C VEGFD VIPR2 WNT11 WNT5B WNT6

Column: pone.0296511.s007.xlsx-BRCA_LumB-Vs-BRCA_Normal-HugoSymbol
Genes (238): ACKR1 ACKR2 ADRB2 AGR3 AGTR1 AGTR2 AIRE AKAP5 AMHR2 ANXA1 AP2B1 APOA1 APOC3 ASGR1 ATAD2 BECN2 BLK BMP3 BMP6 BMX C5AR2 CCKAR CCL14 CCL15 CCL16 CCL19 CCL21 CCL23 CCL28 CCN1 CCR6 CCR7 CCR9 CD1B CD1C CD1D CD24 CD244 CD3D CD48 CD69 CD79B CDH3 CEACAM5 CEACAM6 CGB3 CLIC6 CNR2 CR1 CRIPTO CXCL2 CXCL3 CXCL5 CXCL6 CXCR2 DACT2 DHH DLL1 DLL3 DRD5 DTNA EDAR EDN1 EDN3 EDNRB EFR3B EGFR EPGN EPHA2 EPHA3 EPHA6 EPHA8 EPHB1 ERBB3 ERBB4 EVL F3 FADD FBLN5 FFAR2 FGF1 FGF10 FGF2 FGF7 FGFR3 FGR FKBP4 FLRT3 FLT3 FOLR1 FRS2 FSHB FUT3 FZD7 GALP GAS6 GHRL GLP1R GLRA1 GNA15 GPER1 GPR12 GPR17 GPR26 GPR3 GPR32 GPR55 GPR78 GPR87 GREB1 GRHL2 GRIA2 GRIA4 GRID1 GRIK1 GRIK2 GRIK5 GRM4 GRM6 GRM8 GRPR HAP1 HCST HEBP1 HMGB2 HRH1 HRH3 IGF1R IL17C IL33 IL3RA ILDR1 INSL3 IPO9 JAK3 JAML KCNA1 KCND2 KCNJ6 KCNQ4 KCTD8 KIT KLRB1 LAMP3 LGR6 LIFR LIMS2 LIN7A LINGO1 LIPI LPAR3 LY75 LY9 MAML2 MASP1 MC5R MCHR2 MED1 MED13 MED24 MET MMRN1 MRAP2 MSMB MYO6 NCOA7 NET1 NPAS2 NPS NPY1R NPY2R NPY4R NPY5R NR2E3 NR4A1 NRG1 NRG2 NSF NSG1 NTRK2 OXER1 P2RY4 PAK5 PATE4 PER1 PLAC1 PLCG2 PRAME PRLR PROK2 PROM1 PROX1 PTH1R PYY QRFPR RAB26 RAB7B RAMP1 RARB REEP1 RELN RET RGS2 ROBO2 ROBO3 ROR1 S1PR1 S1PR4 SAA1 SFRP1 SGK3 SLC34A2 SLC39A6 SLC44A4 SLIT1 SLITRK6 SOCS3 SSTR2 STAB2 SYT1 TAAR2 TAMALIN TARM1 TGFA TLR2 TMEFF2 TNFRSF8 TPBG TSHB UCN2 UNC5A VEGFD WIPF2 WNT5B WNT6 WNT8A WNT9B XCR1

Column: pone.0296511.s008.xlsx-Dose_Response_Anova_Results-DrugTargets; pone.0296511.s008.xlsx-Anova_Statistics-DrugTargets
Genes (13): ABL1 ALK AR CSF1R EGFR ERBB2 ESR1 FLT3 IGF1R KIT MET NTRK1 TGFBR1

Column: pone.0296511.s008.xlsx-CSR_based_Response_Comparions-drugTarget
Genes (9): ABL1 AR CSF1R EGFR ERBB2 FLT3 IGF1R MET NTRK1
